Paper: PMC6349697
Source: Rummagene, which extracts columns of genes from supplementary tables. Genes are given as human symbols even where the study used another organism, and not in the table's order.

Column: Table_5.xlsx-Sheet7-Table_S5_Dysregulated_coding_genes_in_GC_samples; Table_5.xlsx-Sheet7-Unnamed_1
Caption: GC samples (absolute fold change ≥ 1, p < 0.05, Mann-Whitney U-test, Supplementary Table **S5**)  Click here for additional data file
Genes (121): ACADSB ACAN ACTBL2 ADAM12 ADAMTS12 ADAMTS14 ADAMTS2 ADAMTS7 ALDH3A2 ALDH6A1 ANGPT2 ANOS1 APELA ASAH2 BGN BMP1 BMP8A C1QTNF6 CCN4 CDH11 CEMIP CFAP65 CHSY3 CLDN14 CLTRN COL10A1 COL11A1 COL12A1 COL1A1 COL1A2 COL3A1 COL4A1 COL5A1 COL5A2 COL6A3 COL7A1 COL8A1 COPZ2 CPSF4L CST1 CTHRC1 CXCL6 DAPL1 DCBLD1 DCLK3 ENC1 ENHO EVA1A FAM3B FAP FIBCD1 FKBP10 FNDC1 GABRD GCOM1 HSD17B3 IER5L IGFBP3 IL11 INHBA INSYN2B ITGA11 KIAA1549L KIF26B LIF LIMK1 LOX LOXL2 LRRC15 LRRC69 MFAP2 MMP1 MMP11 MMP13 MXRA5 NID2 NKAIN4 NOX4 NSG1 OLFML2B P4HA3 PLAU PLAUR PLPP4 PMEPA1 PODNL1 PODXL PPEF1 PRR5L PTK7 RAB40AL RCN3 RNASE2 RUNX1 SERPINE1 SERPINH1 SLC24A2 SLC6A6 SOX11 SPACA4 SPARC SPATA46 SPOCD1 SPP1 STC2 STRA6 SULF1 THBS2 THY1 TNFRSF12A TNFSF4 TNFSF9 TUBB8 UCN2 VCAN WDR97 WNT2 WNT7B WT1 XIRP1 ZNF469
